Paper: PMC4340926
Gene lists read by software from the paper's tables and supplementary files (Rummagene). Names were converted to human gene symbols, whatever the organism studied; row order is not kept.

Column: pone.0118534.s003.docx-0-Gene_name
Caption: BAT Treg-specific gene signature.Genes over-expressed in warm-conditioned BAT Treg cells compared to spleen Treg cells from the same mice were identified (2-fold up-regulated). These genes were then compared with visceral adipose tissue (VAT) Treg cells and selected for not-different expressed in visceral Treg vs lymph node Treg cells (less than 1.2-fold change). These 28 genes are listed with their differential expression values color-coded to indicate significance (p<0.05, red font color) and expression change between BAT and SPL tissue (two-fold induction, green font color). Genes with more than two-fold induction only in Treg BAT cells, but not in Tconv BAT cells, comprise a Treg-specific BAT gene signature.(DOCX)  Click here for additional data file
Genes (24): LARS1 CXCR3 HCFC1 PJA2 SDC3 SOCS3 PARP1 GRINA ELK3 IRF1 MTCH1 RGS1 AKAP9 RASGRP4 SLC41A3 RIN3 IFNG TALDO1 PDE4D SBF1 MAPKAP1 RASL11B HPRT1 CHST2
